Paper: PMC13284111
Gene lists read by software from the paper's tables and supplementary files (Rummagene). Names were converted to human gene symbols, whatever the organism studied; row order is not kept.

Column: Table1.xlsx-original_data-Gepia_DEG; Table1.xlsx-original_data-Gepia_DEG
Genes (2461): CDS1, LAT2, CD93, CORO2B, ABI3, PECAM1, CCL5, NCKAP1L, NR1I3, BARX2, MET, CEP170, MYC, TMEM200A, C14orf132, DARS1, TRPV6, SCGN, TPP1, TMEM174, STMN3, CTXN1, PTTG1, SLC6A19, GPD1L, HOXB9, ENOX1, SLA2, SLAMF6, DPEP2, NFE2L3, CCN6, UTY, PYGL, CENPF, SLC15A4, BICDL1, PFN2, SPAG4, BATF3, DNAJC6, FAM47E-STBD1, HSPB8, TMT1B, CCNA2, PSORS1C1, TNFAIP8, SLC6A3, BCL9, PRSS8, LYPD6B, DPYSL2, FMNL1, SEC14L6, STK33, MAP4K4, KLK1, HLA-DMA, RIPPLY1, NPIPA8, SAMHD1, EFHD1, SUCLG1, AEN, DUSP15, CYTIP, TNFSF9, PGGHG, PCDH12, MOB3A, ADRA1B, HOXB8, ALDOB, VAMP5, COL27A1, APOLD1, DMRTC1B, CD2, PNCK, PON3, APCDD1L, TMEM45A, C2orf15, KCNJ10, CTSZ, KRABD3, CALB1, FBXO17, DPYSL3, TNNT2, CLDN14, GPR171, DOK2, NCS1, FRMD7, FREM2, LCP2, TMEM45B, SLC12A3, C1orf54, ABCB1, EVI2A, ADORA1, CYP2J2, BTN2A2, CWH43, PER2, SUSD4, BIRC3, CAT, TLR3, IL10RB, KLHL6, FREM1, DDX3Y, TSPAN8, LAPTM5, DPT, CCL18, MT1E, ABAT, GJA4, SOD3, SYNM, MILR1, SLC37A4, NEFL, APOL1, CD3E, PROM1, PTGDS, UGT2A3, PLAAT3, LHFPL2, HAPLN1, IKZF1, RIC3, PAK6, NDRG2, MACROD1, SULT1C2, CEL, PIK3R5, LDHB, GLRX5, NAV2, LRRC19, DYSF, SLFN13, HSD3B7, IL16, GPRC5B, KCNAB1, NIBAN1, HSPG2, LRRC75B, CIMAP1B, TXNDC5, PDP2, NNMT, SLC9A3, BCL2L10, SMIM10, CLNK, ATP8B3, EDIL3, CD37, CLCNKA, RAP2B, TIMD4, MYH14, MAGI2, BUB1, PDLIM3, STC2, ISLR, APOBEC3G, STAC2, ZNF44, GP2, CLDN16, CDH4, TMEM44, PILRA, TFPI, NDNF, CDK18, PCDHGC3, SIGLEC7, ADAM8, ASF1B, SLC1A4, PALD1, ADM, SLC25A35, ACADSB, SETMAR, NPHS1, CCR2, CTDSPL, CKMT1A, PTGR1, SYNPO, RIT1, NFKB2, PREX1, ACKR1, TMEM255B, HLA-DQB1, DUSP1, DSP, TMEM252, NRXN2, NID2, FRMD1, CD5, CLCN5, FCER1G, DIPK2B, CD14, CYBA, FRAS1, OR2A4, TPSAB1, CYS1, KLK7, TOP2A, TNFRSF4, UBE2L6, MYZAP, CLEC14A, SLC9A2, ERP27, ANK3, GJB1, APOC2, IGFLR1, PTH1R, TBC1D10C, ABCA8, LCP1, PSMB8, ACSL6, CCL3L3, MEF2C, SCARB1, CD163L1, SAMD11, SULF1, TMEM61, MAPK15, ENTPD1, SIGLEC1, CYP4F2, SVEP1, ZP3, SLC25A29, CLEC18A, NRBP2, NUDT1, BNIP3, LTF, FOLH1, ACAD11, PKHD1, SLC44A4, GPR15LG, GNG2, MATCAP1, AP3S1, PCSK6, HOXA4, DOC2A, GRK5, APOD, ZNF692, GOT1, BCAM, IRX3, HIBADH, PCLAF, GSTM1, MFAP3L, PRKCA, HLA-DRA, CD247, CD44, ATP5F1A, BMPR1B, GYPC, MPC1, CCDC102B, SPARCL1, PCP4, KCNIP3, SCUBE1, TMC4, FKBP10, METRNL, USH1C, FECH, CYTH4, OAS1, PRR11, SMIM10L2B, TNFRSF6B, EVA1C, ATG16L2, PLA2G4F, HECW1, IGSF6, SERPINH1, GIMAP5, LMX1B, SACK1G, CLEC1A, FRZB, FAP, PPP1R3G, SYPL2, DRAM1, CYFIP2, CYSTM1, LAT, PFKFB2, PHKA2, SLIT2, MAL2, RPS19, RAB37, MUC3A, PROX1, PLCL1, ARHGAP24, PLAC8, STK10, CPN2, SLC16A7, RPL36, PRR35, FANCA, TSPAN18, APOH, TSPAN4, EGLN3, MICOS10-NBL1, TNFSF13B, RERGL, SRGAP3, EPB41L4B, CYP3A5, RASSF4, AP5M1, LY9, RUNX1, C1QB, CCDC74A, SERPINF1, WDR54, SLC2A1, IL17RE, IFFO1, COX4I2, POU2F2, HLA-DOB, SLC41A2, UGT3A1, RAB11FIP4, LSAMP, REEP6, CALML3, CTSS, MYEOV, EHD2, SEMA3B, PDIA5, ATP6V0D2, FLRT3, GNLY, ACOT12, LILRB4, VEPH1, YBX3, MYL3, GIMAP1-GIMAP5, RBP4, SLC39A4, GABRA2, ANXA9, FHOD1, NTN4, PRODH2, MFSD6L, UGT2A1, TACC3, BTNL9, RRM2, TOX, FJX1, C1S, IGF2BP2, LDLR, GPSM3, RASL12, GCGR, AFMID, P2RX7, NTRK2, CCN2, KLRB1, LILRA2, OXGR1, IGFBP3, TAF1D, CDH5, SLC6A8, CRYAA, NPIPB4, PRDM1, AKR7A3, CPEB4, WLS, GZMA, CPA3, CXCR4, B3GNT4, TNNI1, HRH2, EVL, TSPAN1, CRABP2, ACE, SLC2A5, FGF7, TOX3, CENPM, LY6G5B, HLA-A, CYB5R2, CD248, CYBB, FAM222A, FLT1, NAP1L3, RIN1, CPE, NR0B2, TNFRSF10B, PLEKHO1, BCO1, PC, RNF145, GAPDH, DEGS1, CLRN3, CFD, CFAP221, LCK, SLC22A13, CLEC2D, CA9, PAPPA, SH2D2A, LRRK1, KCNJ2, CAPN12, AGMAT, FPR3, THRB, CD300C, SLC6A1, CKLF, VSIG4, LRRC2, PTGES, RPS4Y1, NUSAP1, IGFBP5, RNASE2, ARHGEF38, TP53I11, CXCL11, CA10, PRAP1, CYP2B6, KCNE1, PRDX4, NID1, SLC23A1, LZTS3, IL4R, ATP12A, IRX1, IFI44, MAP3K14, CD99, NLRP2, CLMP, H2BC12L, ALKAL2, FBLN1, AK3, FCN1, CMTM4, DNER, TREH, CASP4, LILRA6, BMP1, DNAJB13, PLXNB1, IL3RA, NETO2, AKAP3, UBC, ADH6, COL5A1, PANK1, WSCD2, CNTN1, SLC13A2, NEBL, MASP1, CPNE5, CIDEB, SIRPB1, RHBG, HCK, IL33R, TRPV2, HS6ST1, CDHR1, SLC4A11, KCNMB2, FCGR3A, SORD, NUDT4B, CPNE2, NUPR2, PRELID2, RELT, PCCB, DNASE1, ESRP1, PLD4, ABCB4, COL4A1, COXFA4, CXCL12, DISC1, ADAP2, LURAP1L, GSTA1, BSPRY, SLC16A3, RASSF8, PFKP, CD52, EXOC3L1, HCLS1, SFRP2, MPEG1, KCNK9, GPC3, FXYD3, SH3BP1, HSPB6, CTNNAL1, HADH, SLC52A3, C1QC, KLRK1, GULP1, ARHGAP9, ACKR3, PLEKHG2, SLC22A8, SDC1, ATP6V1G3, DOCK8, CDC20, TSPAN33, RNASET2, PIP4K2C, POGLUT3, GUCY1B1, CCDC13, IL32, AFAP1L2, AHCYL2, NPIPB5, HS6ST2, PLPP4, RARRES2, SLC51B, SIM1, GYG2, CCNB2, CHSY3, MCCD1, AQP5, BMP7, KRT7, CDT1, OR2I1, GPM6A, FBLN7, OVOL1, PI16, MATN2, BTBD16, EFHD2, XAF1, ITGA5, BATF, MPZL2, COL4A5, QPRT, INTS6L, HOMER1, GMIP, SEC16B, TYRO3, CCDC181, LTB4R, BTN3A1, CADPS2, CCDC8, IGSF11, BGN, CD86, ARHGAP30, CORO1A, CSF3R, DPEP1, GJB2, CLIC5, GPC6, FSTL3, BDH1, COL5A3, SLC22A12, FDXR, KIF20A, PAX8, PRR15, CARMIL1, LYNX1, TENM1, PRLR, SLC34A3, ANXA3, GPR176, DAB2, GBP4, COLGALT1, CD300LF, CLDN10, PALM3, KSR1, EBI3, ADGRA2, MEST, MS4A6A, PRDM16, OLR1, SERPINA1, BIRC5, MUC15, PIGR, SLC26A7, LOXL2, SLC19A2, ENO2, MYDGF, CES4A, CCL28, IKBIP, PPP1R1B, RNASE6, FATE1, KCNMA1, FABP1, CARD11, IGLL5, CDCA2, SCIN, NPIPB3, EZH2, CD300A, NMB, MRLN, EIF4EBP3, MMEL1, XCL2, SPARC, B4GALNT2, GRAMD1A, SULT1A2, HES4, EXOC3L4, KRABD1, TUBB2A, LPXN, ACSL4, ACAA1, HOGA1, SOWAHA, CYP17A1, SLC10A2, PTAFR, HK3, MSI2, GRB14, POGLUT2, UBE2C, AIF1L, NCF1, LSP1, PARM1, LURAP1, TGFBR3, C3orf70, FSCN1, ZNF385B, DIO1, ENPEP, PLIN5, RDH5, BCKDHB, PPFIA4, CHRDL1, BEX5, TRIM2, GSTA2, TMPRSS4, GJC1, TFCP2L1, RELB, LAIR1, GPR27, SMTNL2, PLXND1, ESRP2, NLRC5, CHGB, FGF11, LIMD2, PALS1, CRHBP, CCL4, ADAMTS7, CLMN, CD96, VGLL1, BIK, SCARF1, BIN2, MAPK4, MYO3B, CAMK1D, CCDC160, NREP, ETV4, CEMIP2, PDHA1, GPR34, APOBEC3C, ACOT11, ANLN, ITGAL, DAPL1, FERMT3, UNC5B, WNT9B, ARL4C, LY6E, ESRRB, GCOM1, PROCR, PTGER1, NUDT4, CDH16, TGM2, TYMS, IFI27, ALB, SCGB2A1, TCIM, NTNG1, OSCAR, LILRB2, SIPA1L2, SLC27A3, LONRF2, EYA2, LRRK2, CCDC178, NOTCH4, MARVELD2, FLI1, TMEM82, DMRT2, BMP2K, SLC9A4, LRRC43, PPP1R18, SNAP25, GASK1B, PPP1R13L, CYRIA, NFKBIE, PACRG, H4C11, CLUL1, GPR143, SERPINA5, JCHAIN, FLRT1, MAMDC2, BID, ADGRL4, RAB15, SEMA6A, LRRN4, GDF7, KNTC1, DAO, DAG1, COXFA4L2, DEPTOR, SIM2, AGT, PLIN2, CSF2RB, FAM167A, FGF1, TNFSF8, KIF9, RAC2, ADAMTS2, UPK1B, UGT1A3, TUBB6, PNMA2, IRF8, TSPYL5, HEPACAM2, NTM, ST6GAL1, TRADD, CEBPB, BBC3, TTC36, FA2H, ASAP3, CCBE1, GGTA1, PALM, SPHK2, RALGPS1, UMOD, AURKB, PAG1, FAM151A, ATP6V1A, SLC17A9, HLA-DRB1, LEPROTL1, SAMD14, GLRB, RASSF5, YWHAH, MTFP1, FAM111B, MZT2A, IFNAR2, PYHIN1, EPHA1, TMEM176B, GINS2, TLN2, PLA2G4A, BEX2, ST14, NRM, NFAM1, STAP1, HCST, CCR5, SLC48A1, SPSB1, GMFG, CASZ1, RASD2, DLL4, CLDN7, COL4A4, CAPN3, RCSD1, ERICH4, APOBR, CD200, CDH6, KLF5, GRB7, ACTG2, TMEM207, DERL3, RIOX2, MAP7D3, RFC2, PHYHD1, ATP5MC3, S1PR1, RPLP0, CDHR3, NOTCH3, INF2, SLC37A2, COL15A1, CALCRL, PADI2, ABCA1, SPI1, KRT19, COL6A3, COL9A2, STOX1, SMOX, FCGR3B, TROAP, NICN1, FAM171A1, FCGR2A, HVCN1, MARCKS, LDHD, PDZRN3, LY96, DUSP26, FPR1, AP1M2, ITM2C, HLA-DPB1, TPX2, ELF5, HK2, ADAMTSL4, B2M, NDC80, ACAT1, S1PR5, CYSLTR1, PVRIG, EDN1, PBX1, PIPOX, MAP7D2, FAM153A, ALDH6A1, SYNE4, RHOBTB3, FOXJ3, RGS1, RNF43, PLCXD3, GGT6, CD27, RASSF10, SLFN11, VSIG1, VSIR, PAQR4, SMIM5, PKIA, CNTN3, CLEC18B, FCRL6, HAMP, SYNJ2BP, NGF, MT1X, CXCR6, CP, KCNE4, CAPN6, GAPT, MYH10, TIMP1, TSC22D3, ASPHD1, GATA3, USP2, BMERB1, REG1A, ZDHHC2, PARVG, C1QL1, FABP6, SORT1, CMTM3, TUBA1B, MAN1A1, CACNA2D3, TACSTD2, RUNX3, MAP9, MKI67, ASS1, PARP14, SLC33A2, PLCG2, COL23A1, GAL3ST3, LIPH, MRGPRF, C1orf210, F2R, SLC5A2, ACOX2, TRIM15, JMY, VWF, MLKL, CA2, OAT, CDH13, FANCI, ARID5A, ADGRG6, SHROOM3, GALNT16, PTGER3, PHLDA3, ADSS1, RIMBP2, SIGLEC14, ACP3, DIRAS2, ADAMTS10, ITPRIP, FKBP11, TMEM176A, ISG15, PINLYP, MELK, RNF149, GZMH, RACK1, PCSK1N, TMEM200B, MIOX, TIGIT, NFKBID, CASP1, SLC29A4, FCGR1A, MAPK8IP3, ITK, SEMA3G, DIRAS3, SHISA3, SELENBP1, P2RY8, SHISA2, SLC4A9, PLA2G7, C7, DTX2, VASH1, LYPD6, ATP2B4, COL1A2, PRIMA1, OVOL2, NBPF8, PDE1B, DUSP9, LAYN, OVCH2, PTP4A3, MAP4K1, PLAC9, HAPLN3, HIGD1A, ADAMTSL1, P4HA3, AMBP, KLHL3, DBT, TTYH3, CHI3L1, GLDC, SLC5A3, PRSS23, CD48, PRSS22, UQCRC1, MYBL2, PCED1B, RBM11, TUBA1A, AVPR2, SMPDL3A, VWCE, DEF6, CDC50B, SLC5A1, CDKN2B, NNT, P3H1, STAMBPL1, NPNT, CD1D, SPN, MPPED2, WT1, POU5F1, SPRY4, NRP2, ANKRD45, ARNT2, HEYL, EPN3, LARS2, FGF9, CCDC88A, F3, MT1M, PAGR1, STK32A, TRPM3, HAO2, DDX25, COXFA4L3, RHOJ, CTSH, ALOX5AP, CDON, TRAT1, ARHGAP15, CCL11, GAL3ST1, MDK, NKG7, SYT17, PDGFRA, DTX3L, PRAM1, ANGPTL4, APBB1IP, TMEM25, NLGN1, ST3GAL6, SERPINB9, SLC26A4, OAS2, MCTP2, VANGL2, CCL20, AMT, TRAF3IP3, PDLIM1, PRSS3, CD109, HPCAL1, ZMYND12, MOB1B, ARHGAP42, SLC1A3, NFATC2, SLC34A2, LGI4, AZGP1, POFUT4, ECSCR, IL18BP, RAC3, EMX1, VAV1, IL20RB, ABLIM3, P2RY13, C4A, FSTL1, C2, TEX11, PARD3B, NR3C2, CHI3L2, PREX2, DDI2, COBL, COL21A1, CPAMD8, MIF, GRAMD1C, TCF4, PXDC1, CLK4, CLEC18C, PHYKPL, G6PC1, LUM, LRP1, TMCC1, SH3BP2, LYZ, KITLG, ETS1, GRAMD4, IL7R, CHAC1, MMP14, GLS2, WNK1, MXI1, EDNRA, SMIM22, ATP11A, AQP7, CAND2, CGREF1, AKNA, CKMT1B, GPRC5A, MMP9, ZNF503, SEMA3F, CD276, GRM8, BDKRB1, HLA-DQB2, PCCA, DOK7, MFAP4, PLEKHG3, SERPINF2, TMEM273, CD8A, CCL3, ILDR1, MICALL2, TMEM116, GABRD, RHEX, POSTN, CD6, APOL6, ADH1C, CEACAM1, MALL, APLN, TFEC, PTPRE, BEX1, CENPU, PLCXD2, LIPA, FAS, IL12RB1, STAC3, TPSB2, IL21R, CLIC6, ARHGEF6, TNFAIP2, GATA2, CYP26B1, EFEMP2, WIPF1, JPH2, USP46, ADGRF1, SLC29A2, CX3CL1, SERPINE1, MYO1G, RASSF2, TLCD3A, FCGR2C, KDF1, CKB, IKZF3, RASD1, SLAMF7, FCAMR, ITGB6, TFAP2A, TBXAS1, RRAD, C16orf89, CALHM6, INSR, F11, C3, TNFRSF14, DOK1, GZMB, FAM184A, NELL1, THSD7A, PGF, PRC1, ECRG4, CREB3L3, CRTAC1, APOC1, FTCD, RASL11B, ACAN, CXCL9, KCNE3, CRIP1, PAQR7, ERRFI1, LGALS1, SACK1F, MTCP1, OLFM4, IFNGR2, SAP30, EMILIN2, EPCAM, JAML, CDKN2C, TRIM9, COL3A1, DLX5, EGFR, SHMT2, PLEK, CTSV, FAM107A, FGR, SLC5A8, EML6, PCDHB10, FYB2, NUPR1, TMC8, CLEC4A, MCOLN3, HEY2, IRX2, FOXA3, SLC6A20, CD74, ALDOC, MAN1C1, HEY1, TRIM22, MUC1, MZB1, MCAM, ABCG1, NGFR, LRRC25, TMEM164, SLAMF8, CNGA1, ENO1, CD36, CLDN8, H2BC12, ARHGEF26, APOBEC3H, BTN3A2, NEK6, ARL4D, MT1G, ST8SIA4, S100A10, PIEZO2, ADM2, FCGR2B, FAXC, ENPP3, ITGAM, CAV2, TAP1, HLA-C, PLAU, SACK1B, RBM47, SLC38A3, ATP2B2, GPX2, MRAP2, AQP6, NPTX2, ATP1B1, CYP24A1, HFE, KCNK13, FAHD2B, DEGS2, CD3D, TCF21, GALNT17, FAM78A, KCTD1, ZNF98, CYGB, PLOD1, DACH1, LRRC17, TLE2, GSTM3, SLC35G2, HRG, VSIG8, PDE1A, OLFML2B, BDKRB2, THSD4, PML, CLMB, RBP7, CD84, GM2A, G0S2, TYRP1, PITPNC1, SLC2A3, NDRG1, KCNJ1, DNAJC22, EEIG1, TRNP1, GRB10, PSMB10, PLG, HAVCR2, GUCA2B, BTC, CETP, NT5DC3, TFAP2B, SIRPG, GAS1, SGK2, ERGIC1, NMI, DTL, PLA2R1, NCCRP1, PTGFR, MAGI3, TJP3, MAP6, SLCO2B1, EPB41L5, EHF, PROS1, SLC17A3, NHLRC4, ARRDC2, L2HGDH, SLC2A12, CACNA2D2, ADA, ATP6V1C2, PTPRC, PTPRO, MAP1B, WDR72, PGAM2, SELPLG, IFI16, PAH, UBD, PEG3, HLA-DOA, GLIPR1, CRB2, PRKAR2B, TCAF2, GDF15, FADS3, CCND2, CPM, IFI44L, MECOM, NOL3, SLC11A1, OLIG1, THEMIS2, ETV7, PILRB, LLGL2, ITGAX, SEMA5B, NPY1R, SPOCK1, CTHRC1, PPP2R2B, EIF4EBP1, NPM2, UNC13D, ADGRF3, GBP2, PROM2, P4HA1, FXYD4, CORO1C, ATP2C2, NCF2, PSAT1, SH2B3, CDC45, CASR, SERPINA4, PLXNC1, GAL3ST4, BST2, CHN2, MARVELD1, IL6R, CADM4, NOS1AP, LY86, GBP1, ACLY, CLDN11, BCL6B, SLC25A30, FOLR2, UCHL1, LAMC2, ARRB2, COL8A1, AQP3, FCHO1, C1orf116, CSTA, KLF15, TMEM74B, C1QTNF6, JAK3, RGS18, CD8B, AGR2, TPPP2, GPR85, ATP6V0E2, SDC3, CDH3, GPX3, EVPL, MAP3K7CL, IL4I1, FMNL3, SLC14A1, CDH1, GMDS, MS4A4A, SLC25A33, EBF2, FBXO2, TYROBP, SEZ6L2, PIK3C2G, NIPAL1, OAS3, TAPBP, SIT1, SIRPB2, SNX20, FUT3, KCNJ16, RPS6KA6, ETNK2, SAMD12, NCOA7, ANTXR1, GAS2L3, ARG2, OR51E1, HPCAL4, EDA2R, INHBB, SCIMP, CSDC2, AGAP2, C3orf52, P4HB, VSIG2, SC5D, S100A2, TCEAL2, GAD1, KISS1R, FDX1, CST7, SLC25A48, ANGPTL1, TRPA1, PKM, ATP6V0A4, ANG, SLC47A1, DOCK2, FOXJ1, ERVMER34-1, DEPP1, GLOD5, SLC5A10, ADTRP, PRRG2, NPDC1, AQP2, VDR, RPS2, MISP, STAB1, ABO, SLC15A2, TLR2, METTL26, KDR, FCMR, UQCRFS1, XPNPEP2, DPP9, ABCC3, CCND1, MYO10, BNIP3L, SLC28A1, SLC16A11, IYD, AIF1, APLNR, CLEC7A, ADAMTS4, SIGLEC8, CA8, N4BP2L1, LRP2, HOMER2, KCNQ1, PPP1R1A, HSD11B2, NPHS2, EMP3, TAGLN3, CSF2RA, JPH4, TLR8, STAT4, RASAL3, PLK2, DOCK6, FOLR3, CAPS, HOXD8, SLC36A2, L1CAM, LGALS2, RGS19, MTCL1, CD7, GALNT14, AFM, WDR90, HOXD1, ERMP1, RGS5, CDHR5, PLOD2, SOSTDC1, TENT5B, EFNA1, FYB1, RFTN1, PODXL2, SLPI, TUBAL3, COL5A2, P4HA2, PLA1A, HNRNPU, DCN, TPD52L1, ITPR2, FAM193B, MYO3A, SCNN1A, GNA15, CD33, LILRB3, MT1H, S100A14, PLLP, MUC12, ATP6V1H, ST6GALNAC2, COL1A1, PCDH17, PDHB, PYCARD, PCDHGB5, VAT1L, MYO9B, SLC30A2, KLRD1, QRFPR, CFAP96, SPINK1, SUCLG2, ATP1A1, VWA1, GSTM5, HLA-F, MT1F, TASL, GBP5, RALYL, APOC3, THBS2, SLC16A1, PCYT2, DUSP4, MXD3, FGFR2, PPP1R1C, SLC16A12, ISG20, CDO1, GABRE, DIRAS1, EPCIP, TBC1D24, RCN1, KLHL13, CLCNKB, CCL21, GLB1L, MAPT, ARHGAP8, CTSW, COL4A3, USP9Y, MMP11, FMN2, CCDC88B, FAM180A, CYP27B1, DGKD, AHNAK2, S100A8, FOXI1, SCD5, CAVIN3, EPS8L1, MYOF, PPARGC1A, ANGPTL2, HHLA2, EHBP1L1, ACAD8, SLC43A1, FGD2, IGSF3, BTK, SLC7A8, ACSF2, BSND, TMSB4Y, CSF1R, SCD, PABPC1L, AGMO, ADAP1, SUSD1, SLC16A10, ERBB2, SH3GL2, IRF7, AGXT, PHGDH, GOLGA8A, LDLRAD3, RNF150, MMP7, PPP1R3B, SPMIP6, PTGS1, INSYN1, BTBD19, DOK3, PRELP, HLA-DQA2, STRA6, PFKFB4, SLC25A25, CHL1, TNIP1, RHCG, PTPN12, PROC, GPR65, SEL1L3, PVALB, ALOX5, TUBB2B, F12, TMEM92, GZMK, NR4A1, MSC, GOT2, FSTL4, NPY5R, EMB, HSPA6, TNFAIP3, MTURN, ARHGEF39, LINGO1, CAB39L, PTPRM, HOXB3, GIMAP7, ATP6V1B1, AGR3, SYP, TMSB10, BLNK, AUH, AFAP1L1, CDKN1C, BHLHE41, ADAMDEC1, ASPNAT, AXL, GMPR, CGN, MUC20, SH2D1A, GABARAPL1, OXNAD1, LPAR5, C1QTNF7, LAG3, CYP8B1, STING1, SLC12A5, RTP4, SLC4A3, C3AR1, BTN3A3, GCNT4, FHL1, PGM5, AMFR, RGN, PLAUR, WDFY4, OXCT1, HLA-DPA1, ADAMTS15, OGDHL, NUAK2, KLHL14, PDGFD, CYP4A22, FOXS1, SCPEP1, SLC47A2, MICAL1, CD3G, MATK, TBX3, SLC4A1, SLC15A3, FABP5, ELMO1, SOST, LARGE2, PMEPA1, CLEC5A, WASF3, SLC12A1, CHST13, CXCR3, BIRC7, LMO3, ACTA2, MCHR1, CLSTN2, FRK, MNDA, HLX, TBC1D4, CYP39A1, PLCB2, SOX6, TMEM140, HOXD10, ADAMTS16, TRIM55, CBLN3, PSMB9, PRKCQ, DHRS11, CAPN15, ERO1A, SSPN, DGKZ, IRF6, ADHFE1, CKMT2, FOXI2, OSMR, EPHX2, WAS, SLA, CES3, PTPN3, MLIP, ADRA2C, RNF212, IL10RA, TMPRSS2, S1PR4, PMP22, MAOA, GNG7, RIMKLA, DNAJC12, ANXA13, ANXA4, PTGFRN, HACD3, RAB24, LMNB1, SEC24D, UST, PSTPIP1, LILRB1, BCL2A1, ARHGAP22, CA4, PRUNE2, COL6A2, ENPP6, MUC13, RAP1GAP, ADGRV1, MT-ND3, CALCA, NINL, ANGPTL3, HSPA2, SASH3, DEFB1, CDCA7L, KLRG2, GPD1, GPM6B, MRPS25, NAPSA, ESM1, NRP1, TGFBI, BTG2, CXCL13, VWA7, ENPP2, TMEM38A, JAZF1, PLAT, MARVELD3, RPS14, PAPPA2, OASL, TRIB3, ANKRD9, CORO7, STUM, FBP1, TNFRSF1B, ANK2, DCXR, SQOR, CDKN2A, C12orf56, USP53, TREM2, CLDN19, MT-CYB, SERPINA3, CLEC12A, SCN2A, WFDC2, EGF, CREB5, SORCS2, PCDH9, CDKL1, ZNF395, HPD, MAP3K12, ADCY3, TMEM233, KDM5D, SPTB, ERBB4, GLIPR2, SFRP1, CD53, SCN4B, HLA-DMB, SLC22A7, CYP4A11, SAMD3, GPR155, PGK1, TMEM52B, CTH, ALDOA, POPDC2, RBP2, LOX, ZNF683, EPHA3, RGS10, PCDHB5, MCM5, VCAM1, LHX1, CHRDL2, SIGLEC10, TRIM14, ARHGDIB, PPP1R36, FBN3, E2F1, FXYD5, PPM1K, MS4A7, DDB2, CYP1B1, HYAL1, OCLN, C5orf46, SLC39A14, SFXN2, DNASE1L3, CCR1, SIGLEC9, PLEKHO2, ITGA4, FAM3B, OGN, HS3ST2, CLEC2B, ALPK2, HLA-B, ITGB2, AK1, PTHLH, FAM81A, CD40, VEGFA, GRIK5, FAM169A, GPR4, PDK1, ABTB3, NLRP3, HLA-DRB5, SLC15A1, CD163, CTXN3, MYO5C, RDH10, HOXA7, ADORA3, MYORG, SYT7, PAQR5, PLEKHG4, APOBEC3D, PEPD, C4B, HYKK, DNAH11, ACAP1, PTPRD, SLC38A4, ADCY7, PEBP1, C11orf52, PRF1, SLC16A5, TNFAIP6, TIPE2, HMCN1, SNURF, NAP1L2, EXOSC5, PCK1, SEMA3D, ACADM, MCUB, ALDH4A1, C1orf162, NKAIN4, UPP2, AGER, CIART, RAMP1, RAB25, IL2RB, CFB, SNX10, INPP5J, SPINK13, LGI2, RAB42, GABRP, STOM, GPT2, GIMAP2, RAB7B, PSCA, FABP7, RHBDF2, TM4SF18, RGCC, HOXB5, SLC34A1, GSTO2, GGACT, TOX2, GDF6, SGPP1, CES1, ESRRG, KCNJ13, FBXL8, JAG2, IGF2, HPGD, SPRY1, HMOX1, ASPDH, TBX15, CAVIN1, RAP1GAP2, ATF3, AFP, COL4A6, DOCK10, SLC6A17, TLR7, ADGRE5, COL26A1, FGFBP2, CXCL10, TENT4A, TYMP, ABCB6, HLA-E, MDM2, CEP55, SEMA6D, ARPC1B, GUCY1A1, DGAT2, HLA-DQA1, NRK, SFXN5, TESPA1, GNG11, LAMA4, CACNA2D4, NFASC, EIF1AY, TMEM86A, ARHGEF1, CAV1, ADIRF, HSPB7, ACSM5, AMPH, PXK, SLCO1C1, HSF4, CFP, CSPG4, KIFC1, MTMR11, CX3CR1, PPM1H, KLK6, PLCD4, DDIT4, CTXND1, DACT2, COL9A3, RFLNB, HIGD1B, CD300LG, C5AR1, MYO1F, TEK, KCNIP1, TDRD9, WNK4, MACROH2A2, GZMM, PNP, FBXL16, DES, MT-CO3, ANKRD2, SUCNR1, SCN1B, HILPDA, PHLDA1, AOAH, SLC13A3, GLIS1, HOXB6, ALDH1A2, TRPM2, TPI1, TGFA, ADH1B, ODAM, PFKM, NPIPA1, DCLK1, EYA4, NRARP, IL15RA, TTR, KNG1, TMEM72, CRABP1, ADAMTSL2, PRR15L, CENPH, CGNL1, CENPK, ITLN1, DMKN, ANXA2R, ACSM3, SLC22A15, LIX1, CCSER1, PIP5K1B, PTPRCAP, MAN2B1, SPATA18, VNN2, HMGCS2, MBOAT2, NDUFS1, VCAN, HUNK, PLEKHB1, SH3PXD2B, ANO1, KCNK3, CDC6, MPP7, ENAM, TMEM178A, HECW2, GPR183, ATRNL1, SLC27A4, FZD1, PKP3, DCDC2, C1QA, HLA-G, LCN12, CD4, SNX33, TLCD1, ZAP70, SLC6A13, NXPH4, PROZ, SLC17A4, INPP5D, LRRN2, FN1, ICAM1, MAP3K15, PLVAP, MT-CO2, SLC60A1, COL4A2, TAGAP, MAB21L4, PLXDC1, NRG3, ABHD17C, C19orf33, FOXC1, GRHL2, SPC24, B4GALNT3, PLOD3, LIMS4, GGT1, ANXA1, SLC43A3, EFNA3, HTRA1, SPTBN2, PLK1, ARMH4, COBLL1, LPAR6, F2RL3, ANO5, SDS, CNKSR1, RHOH, TMEM238L, IDO1, RASA3, GJA1, TMEM213, APEH, CDH2, ABTB2, CD72, SLC25A4, CHIT1, NHSL3, PTPN13, UHRF1, C1orf226, INSIG2, SFXN3, DPP6, KLC3, CEACAM21, UGT8, CDKN1A, MT3, KIF13B, MAL, RIN3, LAD1, TMPRSS3, CD69, MTTP, BRINP3, HAVCR1, RGS14, ANGPT2, IRF2BPL, FBLN5, ANO4, PLAAT2, CHODL, CHST15, RAPGEF3, MFNG, ARSL, FAM110B, RANBP3L, ACY1, ADGRE2, LST1, EOMES, MYADM, GIMAP4, EVI2B, PGBD5, NECTIN4, LCN2, ARHGAP25, RPL36A, P2RY1, ANKRD37, ADAM28, VTCN1, CCL4L2, NINJ2, SCNN1G, PXDN, DTX1, NCOR2, SLC25A5, PKMYT1, SPON2, TGFB1, MYO6, CHST11, H3C10, SREBF2, LAMA2, NUDT10, PNMA8A, RNASE4, IGFBP2, CFAP95, SSC4D, BAX, LGALS9, MPP2, SVOPL, NCF4, ALS2CL, LPIN3, VIM, FOXM1, LIPG, IL2RG, SCNN1B, ANKZF1, LDHA, MOXD1, GRIK3, LZTS1, NXPH2, TMEM91, DDN, TNNC1, CBLC, CD70, LOC102723407, GPC5, SIRPA, TM7SF2, GIT2, MSR1, B3GNT5, PPP1R3C, VAV3, TRAF3IP2, GALNT3, CD68, FMO5, CYP4F3, SFTA2, KIT, APOO, SLC22A6, LPCAT1, SH3GL1, CARD16, SLC9A9, OLFML2A, C6orf132, SEMA6B, BAZ1A, CDKN3
